Paper: PMC9297641 (part 15 of 92)
Source: Rummagene, which extracts columns of genes from supplementary tables. Genes are given as human symbols even where the study used another organism, and not in the table's order.

Column: 12920_2022_1306_MOESM3_ESM.xlsx-GO_gene_sets_used_in_the_GSEA-Unnamed_50
Caption: Additional file 3. GO and KEGG gene sets used in the GSEA
Genes (2246): KLRC4, SLC25A12, PELI1, RNF34, HIC1, TPCN2, NCSTN, TGFBR2, RAD50, PHB1, OR2T11, CDC14A, ENPP1, NTSR1, ARRB2, ABHD5, GLI1, AURKAIP1, PTGER4, POLR3H, CR1, GRIA3, SLC27A1, AIM2, COL4A2, VAMP1, FOXC1, PAQR8, GJB1, CLK2, RCC2, RBBP6, TIAM1, MRAS, RASGRP1, NUP88, FYN, GCH1, NFASC, ZBED1, CTBP1, GBA2, FBXW7, KIF11, MTHFD1, PSMD3, DDOST, STEAP4, CHRNE, ATF1, NR1H4, BMP2, PMPCA, FBN1, SEMA5A, NDUFV3, ECM2, FANCC, SCD, OPN1SW, GATA3, RAP1B, MRPS22, RORC, TSC1, MAPK14, PIK3CA, CACNA1A, TFDP2, DET1, EPB41L5, HOXB6, BLOC1S3, CSNK2A1, MDH2, MYLK, SYNJ1, RYR2, MAFA, CTSS, FASLG, PAF1, GSC, ILKAP, PIK3R1, CDKL5, ARL1, BIN1, EIF2B5, PPP1R9A, AURKB, GPSM2, GPHB5, ERBB4, SOX13, UNC119, MARVELD3, DTNBP1, KLHL15, HLA-DRB1, SIN3A, WWOX, PKHD1, MASP1, SMPD3, TSPAN15, OXTR, DBNL, COL11A2, SLC4A5, CNR2, NEK7, WDR48, GPR143, GLRA1, CSK, COX5A, ENDOG, JAG2, PTK2, PRKDC, C1QA, CHN1, PFN1, PRELID1, GCM2, CD19, TK1, MINPP1, RNASE10, MEN1, PPHLN1, TPM1, WDR59, MLH1, JUN, AURKA, KCNAB2, SNCA, TFRC, NUP133, MLYCD, TIA1, YWHAB, ZNFX1, POLR2A, ITM2C, NAT8, MUSTN1, GPR78, FUS, PRPF18, RFC4, NFKBIZ, LEFTY2, KIF5B, ALOX15, TACR3, CD40, GAS2L2, IL1B, IRF6, CCL8, GTPBP3, REST, SETDB1, PDSS2, RC3H1, DDX42, PRKD2, TMEM11, PIGT, SLC6A20, ASRGL1, HDAC1, SORCS3, HPGD, OXA1L, PKD2, USP9X, SLC15A4, VANGL2, XPNPEP1, POT1, ADRA2C, GOT1, OPN5, FUCA1, MUC20, ANKRD17, CD209, LMX1B, AVPR1A, CD177, RB1, HBA2, PSMC6, ASTN2, GRIK5, HERC1, PTPRH, TMTC3, EP300, RUFY3, MAP1A, PRDM9, SDHB, PIGL, ATP6V1D, MMP9, RAD51, DERL2, OR4C3, MAP2K1, TOMM40L, SEPHS1, KIF5C, TFG, RHOT2, PEPD, DALRD3, ARL8A, CHEK2, TAT, P4HA3, SLC2A1, ARNT, CDT1, TIMM8A, CCDC66, POPDC2, PPP3CA, IMPA2, RPS29, DPAGT1, MAML1, CD6, TLR2, IL10, TBC1D24, NHERF1, CTSK, SLC6A11, EHMT1, PPP2R5D, TPI1, TCP11, OTUD6B, BMPR2, GDI1, TMSB4Y, LGALS9, GLS, HOXA9, MAS1, TRIP11, UNG, CSF1R, UPB1, CACNA1B, STIM1, HTATSF1, ATP10A, RARA, KEL, PDK3, DMPK, POLR2D, CPT2, CYP51A1, ARFGEF2, TFAP2A, GNB3, RPS6KB2, APOC4, GATA4, AP1B1, WAC, SRCAP, RAB23, NCF1, PRKAB1, DEF6, GSTM2, MECP2, NTNG1, LZTR1, ABAT, MRPS35, FGF2, ECT2, CFAP418, GAA, PLEK, PTPN1, UBE2D3, EDNRB, SERPINE1, TRIM46, TNRC6A, GOLPH3, PTCH2, SLC5A8, SMAD4, BRD1, CRIP1, SLC5A3, HDAC2, CD81, NDUFS8, HRAS, IGFBP5, ASH1L, MYF5, BLK, B3GALT1, VAMP2, MYBPH, GPC6, OPA1, ACVR1, OMG, ARF6, ST6GAL1, POLR3K, NEK10, SACS, PPFIA3, GAN, KCNH2, KCNN1, IL18, AZGP1, WNT6, VEGFB, ZDHHC21, PSMB2, DSP, ALG14, LIG3, DYSF, EDN2, POLE3, PNOC, ALDH1A1, MAFB, CHRNB1, SPTB, RERE, FER, MON1A, HSP90AB1, MST1, PRKCI, CFD, ICAM1, RAB14, CPSF6, NPHS2, CASP10, THG1L, LAMB2, KIAA0586, HLA-G, DYNC2H1, F11, TAOK1, RELN, NDE1, RPS14, POFUT4, CALR, DYNC1I2, KHK, MEP1A, CSNK1A1, CD86, HESX1, RPL31, KCNQ1, TRIP13, RPS10, RIF1, OAZ1, RAB1B, CYP1A1, CBS, BRAF, TBC1D16, TMEM63A, LIMK2, COL13A1, TPPP, NFKB2, NSD1, DDX3Y, IL7, DDX59, CTTN, EEF2, TAF1C, ROCK2, ERF, CAV1, IKBKB, FTL, GAS1, UMPS, RPS6KB1, GRIPAP1, FOXF1, NUP85, PDE6A, RFWD3, FZD8, PPIG, PTPN11, SHH, NFE2L2, CDK5R1, LTF, CCND1, BRD7, ACAT2, UCHL5, PMS1, FIBP, ECEL1, GGPS1, RPS3, PLAA, ACTG1, UCK1, C9orf72, XRN2, RP1L1, PRKCE, CIZ1, TXNL4A, SLC13A4, ATP1A1, UBE2J1, MAX, LRFN4, CCL19, AIP, SLC30A3, PTX3, TBX18, NR3C1, PDK2, PYCR2, HTR3A, PSMB4, NF1, SFRP2, ARHGAP12, PAFAH1B1, HTR2A, PARP1, EPHB6, RPL24, GLB1, IL2RG, KDR, SERPINB9, RALA, RAP2A, PPARG, EMD, GRPEL2, ITPKB, RBM15, RHBDF1, ARL3, ANKRD55, SQSTM1, DERL1, DRC2, CHMP4B, CREBBP, DNAJB1, E2F1, SPRED2, PTPN22, GLRX5, KRAS, ACTN4, KCNA1, B4GALT5, MYH7, TREX1, ANAPC5, U2AF1L4, HMGB1, MCTP2, RAB1A, RAB11A, CYP2U1, FABP2, POU4F1, SEMA3G, SCYL1, MSH3, PAK1, ACR, PPAT, NT5M, ERCC6, GBX2, HLA-B, FOXH1, PINK1, SLC26A2, ACADM, OR4D6, POLA1, VIL1, ECM1, UGCG, CHD4, SPTLC3, HADHA, VEGFA, CPNE7, PSMD11, PDCD2, DPY19L3, GAB2, KALRN, CASP2, CCT5, CLOCK, DSG4, CLTCL1, PSMA7, GATAD2B, IQGAP3, P4HA1, PRKCD, IL4, GCNT2, MUC1, MRPL35, DGKQ, STRC, PPP3CB, CD3G, DNAJC19, F12, HTRA1, WDR19, SCRIB, EPS8, SNX12, P2RY12, SLC67A1, NUDT14, WNT3, MYOG, SDHD, TPM3, FZD6, EPB41L1, IL27RA, CSTF2T, LAMA3, MYO5B, GPD1L, SON, MIDN, PROS1, KCNJ8, NFKB1, HLA-DRB5, C8G, FOXM1, UCN, SATB2, TBC1D14, CLN8, HOXC5, PLCE1, SUPT4H1, KCNJ5, CXCL10, DUSP5, RET, ARID1A, OTOG, MAPT, TF, LIF, BMF, MRPS25, CYP27A1, SLC39A8, SLC15A1, HTR6, TUBB, PIGN, PTRH2, ACACA, EGFR, GLA, CALCA, HYAL2, GATA1, HERPUD1, EXOSC2, PGM3, FRAS1, GATA2, VAV1, MMACHC, RPL11, PRKACB, PDPK1, RP2, PLXNB2, CACNA1D, ACADVL, GSK3A, SLC28A3, KRTAP12-2, RARRES2, UBE2G2, C19orf12, FBXO4, IGLL1, TSEN34, TRPV4, PARK7, SMARCB1, GTF2H5, SDHC, TUBB2B, SYNE1, DSC2, MRPS28, TGM1, KCND1, SPPL3, AP1S2, DVL2, ZFYVE27, IL7R, MIER1, BCL3, GAS2L3, LRSAM1, TPM2, ZMPSTE24, FTO, PDCD5, MFAP5, AGPAT2, MAPK9, KIF21B, B3GALNT2, ACAT1, VPS13A, TUBA3D, PRKAR1A, WDR45, IFNAR1, ZW10, DMGDH, MUC5AC, ATN1, P2RX7, HSD11B1, USP28, EIF5, TNFRSF14, CCL23, ABCA5, HLA-F, STX1A, PDE4D, ING2, PPP2R5A, AQP2, NUS1, OR8B12, HDAC11, EFNA5, PPP1CC, PDGFB, LATS1, ALG13, STAT3, ATP6AP1, DPY19L4, HSPB7, XRCC4, NSMCE1, SCTR, SFTPC, SERPINA1, RIPK2, PSMD2, ABCC2, AFF4, ITIH5, PIF1, CD3E, ISCU, PTK2B, NKX3-1, PPP1R15B, CSNK2A2, CYP27B1, CYBA, ATXN3, EDN1, BBS4, IFT122, BTRC, EP400, TMED7, COL9A2, DNAI2, NRGN, BAZ1B, CTDP1, TSPYL1, EXPH5, TCF20, HLA-DPB1, ATP7A, UBE3B, VPS4A, PSMD12, DISC1, RPL28, RILP, GPNMB, DNAL1, RHEB, AKAP12, EGR3, RAF1, CCDC47, GABRB3, AFTPH, ITIH4, LRP6, SNAP25, NANOS2, WT1, VPS33A, ZNF622, PHPT1, EVC2, CDH20, RNASET2, ARRB1, RGN, TCEA1, NLGN4X, SRD5A1, NOG, BCOR, PPM1A, AQP1, ANXA1, SYT11, PSMB8, APOBEC3G, ITGA6, NAIP, GH2, TWSG1, ASAH2, TIMP1, CRMP1, POLG2, IL27, LIPH, GTF2E2, OSBPL3, RAB3GAP1, XRCC6, SRFBP1, ATP1B3, GNE, ABCG1, VAC14, EED, B3GALT6, EXTL2, DGKG, HLA-E, PKN1, CIITA, PRRT2, CEP55, COBL, FBXO5, CXCL14, BAG5, MAPRE1, SMAD3, AGER, DDIT3, HLA-A, HK2, ZDHHC19, ADAMTS16, ARIH1, PSMD4, SPAST, ITGAV, LDB3, DBI, KLRD1, CFLAR, MTRR, PRX, GK2, SLC29A1, STAU1, F11R, IFT172, SYT9, PMM2, CIB1, TRRAP, CP, TBX3, RBM10, BCL2, GALC, CACNG5, ERG, XPA, DDX1, KIF7, DDB1, MCEE, TOR1A, CARD11, MAPDA, RNF8, GDF3, SEMA3E, TRIAP1, STC1, AGXT, F9, KPNA4, GALT, RALB, CRK, KRT20, CD247, TERF2, MAN1C1, RPS27L, SCN10A, ABCB4, BMP1, NRL, B4GALT6, XPO5, NDUFA7, DTYMK, SMC3, FAM107A, VWF, PKD1, NEK1, CASK, GADD45A, CERKL, PORCN, TYROBP, DDR1, LARP7, MAP6D1, SLC18A1, GAL3ST4, MORC3, CHRM3, LY6E, IL26, COX7A2, BAP1, RPLP1, IGFBP3, SYNJ2, MEFV, CD4, PLA2G3, SAMM50, GBP3, ETFDH, IL15, MAP2, UBR1, WNT1, BAX, VPS33B, MRPS17, TMF1, CALB2, DUSP2, D2HGDH, CHRNA2, IL33R, CPS1, NOS3, TGIF1, QDPR, PCDHB13, CNOT4, CD274, LMNB2, LRG1, ADAR, CHD9, BDNF, NUP160, DAPK1, SLC7A1, MEF2C, GTF2E1, CHD2, SLC7A7, ITPR2, BSCL2, EIF4G1, OGDH, GART, STX19, FADS3, NUDT16, SEC23A, ALG3, NANP, TP53, CHM, IFIT2, GCA, MYOC, MYH3, COL4A3, MTPN, NDUFS2, MCM6, LRRC8A, CCBE1, LRP12, SULT1E1, MAN1A1, CNOT1, ACTL6A, SGCG, PAX8, HSPA5, NDUFB8, TEAD1, WDR26, SCN4B, TPCN1, PIGH, ANTXR1, NSUN2, LGMN, CUL7, COL1A2, SLC25A22, PPP2R1A, GDF5, CCM2, HYCC1, SLC12A5, LEMD2, SLC4A1, STXBP1, PIK3C2A, OVOL2, LGALS3, NCK1, RAD23A, HCN1, GSTM4, FBXO2, VHL, DNMT3B, GABRA2, NFAM1, P2RY11, TSNARE1, CLIC2, COQ2, DOK6, PDHB, TBL1XR1, TLR1, BCKDHA, GNAQ, LDHB, SLC5A2, NDUFS4, TNFAIP3, FAM111A, SMARCD2, MTHFS, MED12, SLC25A5, ADNP, GPR35, HSD17B3, KIF9, IL1RAPL1, CLASP2, STK40, ASXL1, HP1BP3, HCLS1, ARSA, UNC13D, DAXX, PPP1R15A, SIRT2, FANCD2, PARD3, FLNA, CD63, C3, CLASP1, RHOB, ARHGEF2, TNNI3, FOSB, ENO2, RAP1A, FAT4, OFD1, RAD51C, GTF2B, CNTNAP1, SNX14, PLB1, SBF1, IFT140, LRP8, TMEM64, GOT2, ZNF462, SCARB2, NDUFS1, PTAFR, ST6GALNAC3, PCDH12, CHCHD3, EPHA3, DYNC1LI1, PRSS3, PLD1, DCC, BMAL1, NUMA1, MAN2B1, SERPINF1, COMT, VPS53, KATNA1, HMGB2, NDUFA9, DHX34, SLC41A1, TTN, CCR2, PSMC2, INPP5D, LRRC8D, C1R, CRABP2, GSN, MYO1D, CTSH, PKN2, PNMT, WTIP, ZDHHC9, KIF4A, FEN1, RARB, PSMC4, ARC, PEX6, LTBP3, IFT52, P2RY8, ATP1A3, TPP1, COL18A1, TRIM37, SBDS, TRH, MYO1F, PTK6, GP1BB, GGCX, LRBA, EVI2B, SLC22A4, SEC61A1, ALG9, PRKACA, DRC9, KLHDC8B, DAG1, AKR1B1, FCN1, MYH6, NAPSA, CRADD, CACNG8, NME1, KLC3, CEP290, ATP2A1, IRF4, SLC2A3, MYO18A, NFKBIA, PLCB2, ATP6V0C, SLC25A13, BTK, UCHL3, PLAGL1, ENSA, DEGS1, FOXK1, DYNC2LI1, FLCN, TSEN54, SLC45A1, FIGNL1, EPHA4, APEX1, MTO1, PHOX2B, PPIA, ACP5, DDAH2, HMGA2, TMEM87B, ADD3, RPL41, RASSF1, ADRA2A, PIK3CD, RAB43, SP1, LAMP2, TRPM4, MAPK7, BAMBI, MBD5, TMEM109, SOX18, VCP, ZDHHC5, SMARCA4, SLC4A4, NFS1, TSPO, PEX26, ADAM9, NUP35, RPGRIP1, KLRK1, DNAJB13, HMBOX1, EEF2K, ACACB, GRIN2A, TPD52L1, EGF, TTC7A, DGUOK, SPG21, PPP1R3D, MAPK8, APC, DRC4, RPS23, RAET1E, LCK, TRIP12, PCSK9, CHSY1, SLCO2A1, ALG2, ECHDC1, FOXJ1, DNAJC10, CEACAM1, VPS11, MSTO1, SMPDL3B, NBN, ELOVL4, CCNT1, HIPK2, GFI1, ZBTB7B, CD28, RHOT1, NLK, IDUA, NUDT6, PYCARD, RPUSD3, TMEM127, OPLAH, DOCK11, SNRPC, MINK1, EVC, TMEM107, DACT1, HIF1A, PDE4B, HSD17B4, LHX4, HEXIM2, HOXD13, ATF4, ZNF658, IL6, THBS1, ZDHHC24, TLE6, EIF2AK4, CBL, SLC16A12, GRIA2, TGDS, IL12A, TNFRSF4, PALM, SCT, WDR1, GCLC, POLR2B, FBXW4, ASCC1, CYP26C1, NRP1, P2RX1, RPS6KA3, TNFSF12, BLM, TP53BP1, CNOT12, NLRP1, CAMK2B, EXOSC6, IL1R1, EIF4A2, GRAMD1A, FOXP1, FXYD1, PLP1, PSMD5, COX15, PSMA4, PPBP, NDUFV2, SH3YL1, ATAD1, ABLIM3, GSTP1, BIRC6, ELOVL1, ICOSLG, NUSAP1, DCTN3, NME2, NGRN, TPRKB, MGST2, PPARD, CYP2E1, RUNX2, THBD, LIMK1, MYO1A, CFHR2, KIF19, KY, TMT1A, CCDC63, DDX21, CA2, CNP, SLC29A4, AEBP1, NOTCH2, FECH, DNM1L, DKK3, MMP14, MATR3, GSK3B, WDR37, NOXO1, REXO4, MYADM, BST1, CPLX1, RPS24, LAMA1, SIM1, PLA2G10, ADORA1, SEC24D, HADHB, DEAF1, GAPDH, ESPN, SIGLEC5, NAGS, PEX1, SET, PALLD, DHCR24, GSS, AKT2, WBP2, NDUFS3, ZC3H14, HSPA8, PURA, DNMBP, LMOD3, NGLY1, APP, ZNF207, MTHFR, ITGA7, PMAIP1, CCNB1, PEA15, ARHGAP26, HFE, OPRD1, MSN, BRSK2, PIGA, HLA-DPA1, LMNA, HBA1, HTRA2, CDC6, SLC1A2, CLCN5, LIPT1, NRIP1, LTV1, PRKAA1, PSEN2, SLC17A5, RACGAP1, NOTCH1, HTR3C, SPHK1, JAK3, HPS4, TNF, RAB34, SSBP1, GM2A, TIAM2, KIF14, SOSTDC1, SLC20A2, ERCC4, TMEM67, USP8, SLC39A13, PCK2, WNT2B, BMPR1A, FLT4, ATP6V1H, P4HB, RPSA, SLC12A2, LMBR1, SESN2, PRMT1, KRT10, SLC25A24, STOML2, SURF1, DOCK8, FHIT, PDXK, TBK1, NUP98, ATP6V1A, INPP5F, NKX2-6, ACTN2, ATP2B4, TSEN2, SOD1, FGD4, PCCA, TNFRSF13B, GRIN1, HBE1, GNAI3, MSH6, SPO11, YOD1, SKI, TNMD, RABGAP1, CARD9, STATH, CD2AP, CRELD1, CTNS, PPP1R12A, TCP1, ITGB7, SUMO1, KCNK1, MORC2, TLE3, ANGPT1, NEU1, DMD, CAV3, GTF2I, EPHA8, BICD1, SLC16A2, CNOT3, HGF, PDE1B, DNAJB14, DYRK2, G6PD, MYOD1, ZFP36L1, ESR2, EPB41, CD1C, PARN, SNAPC1, TRERF1, PTDSS1, MVK, VTI1A, BRCA2, TBX22, GCLM, FASN, C5AR1, NAT1, PRMT7, LIG4, PLCL2, FREM2, PDGFRA, HSPA1B, STX7, HSPBP1, TXNRD2, PFKFB3, TNFRSF1A, CHUK, HMGA1, PICK1, SESTD1, ELOVL7, HTR7, SLC25A10, CNGA3, FBXO6, CNKSR2, CD55, CUL4A, MRPL12, RTKN, RPL13, RPL15, EPN2, HDAC4, COX7B, MYB, FGB, THUMPD3, SPARC, DKKL1, PEX5, ANXA11, LMAN2L, SETX, POLR3A, MCPH1, ST3GAL5, PLA2G2A, SLC25A4, RICTOR, SAMHD1, CDKN2A, F2R, PKP2, KISS1, CEL, ZNF205, TP53BP2, DBN1, SUCLG1, MTM1, CDC73, CCDC8, MARK4, HSF1, NAP1L3, LDHA, IFIH1, SMG1, FLNB, ALDOB, PGAM4, COL6A1, INPP5E, PROP1, EIF4H, LRP1, TNNI3K, SDAD1, MAP3K5, DSTN, OSBPL5, GCAT, UBQLN1, CYFIP1, VPS37A, XRCC2, RHOA, HSP90AA1, PRKACG, OR1S2, HLA-DQB1, HIRA, NONO, GP9, FBXL4, TRPC6, TRAPPC4, PAK2, WNT2, TRPM2, FRG1, TMPRSS11F, U2AF1, FADD, EZH2, MYF6, CHCHD2, SLC24A3, PARD6B, MYH11, SERINC5, FBXO8, SFTPD, IRS1, ASTL, DEDD2, TAC3, IRF7, CHAT, ONECUT1, CLEC12A, PAXIP1, BMP7, NUPR1, SMPD1, ARMC5, ATP2B1, STX2, JUP, ATP6V1G3, ATAD3A, PCNA, HMOX1, PHYH, TTC8, FBL, BCL6B, ETS1, FANCG, PISD, HERC2, AAK1, TIMELESS, CYP2S1, STAG2, MUSK, NENF, ALB, UBE2A, DIAPH1, NPR2, NDUFB11, GPC1, ATP2C1, RAPSN, COG1, NAGA, LEP, RPL9, MAPKAPK5, PRCP, MRPS33, IL12RB2, TNC, TRIM32, NR3C2, ACBD5, LAPTM5, AIRE, RELA, RBM15B, ATP2A2, YY1, CACNB3, SYK, SLIT2, IL21, RPS26, COL7A1, IFT57, TSPAN7, E2F5, FASTKD3, CA8, BCL6, HAP1, FHL2, SRI, PLK4, PPT1, GPR65, PIWIL1, COL11A1, SP110, SHMT2, KIT, YWHAH, USP14, UPF3B, IRF2BP2, SLCO4C1, JARID2, CCDC22, ZBTB20, SDHA, PEX13, KRT33A, SYNE2, TBL2, MYH9, CD320, DHDDS, PGK1, IL5, STAT2, MORF4L2, ACAD8, ATP8A2, DNM2, INS, CALCR, CD33, B4GALT7, PHEX, POMT1, AMIGO1, PIGY, SMO, CDH2, PNKP, ACAD9, PAK3, NEDD1, NODAL, LAMB4, CD14, CYP2F1, GMNN, SLC45A2, SRP54, POGZ, SWAP70, RNF168, CYP2W1, PTEN, GFM1, CEP63, IFNG, PHF13, FOXJ2, ARF1, GIT1, SRC, IVNS1ABP, TTLL12, ABL1, HSPG2, SCP2, GLI3, DDB2, PF4V1, SHANK3, SLC3A1, RAD21, ALOXE3, PCTP, PAX2, GPD2, ERCC8, ZHX2, LAMP1, ATXN2, TRAF2, SLC19A2, KRTAP10-8, MAD2L2, ACTA2, STRN, ZNF653, PSMD9, PLN, PSAT1, OGG1, STAT1, EPGN, MPO, NEK2, GLUL, ATP6V1B2, KCNQ3, SNRPE, PABPC4, PECAM1, DVL1, FCGR2B, MC1R, P2RY2, GPM6A, DNAH5, FERD3L, BANP, CAMK2D, SH3BP1, SNRPN, EPHB1, E2F7, SLC25A42, ENG, GNG3, GPS1, SAV1, DAAM2, DDX6, CRHBP, CTLA4, MACF1, TRIM6, NRXN2, IFNGR1, SPRY4, APOA2, BCKDHB, VDR, RBMX, DEFB124, NUDT16L1, MAN1B1, GREM1, JAG1, CLEC7A, CXCR4, FKRP, TEAD2, SLC11A1, FZD5, TMC8, LEF1, CLDN4, CLNS1A, MAPK3, TUBG1, HCCS, PLTP, AP3D1, TLR4, FLT3, ABCB11, CLDN1, SIRT1, PSMA8, COL19A1, MIB2, SUZ12, SETBP1, CHD1, HBQ1, ERCC3, USP5, SFXN1, TMOD1, SIX3, ZNF451, SLC24A2, DHX9, EHD4, GUCA1B, ABCA1, PTPRC, CHD7, BLOC1S2, GRN, TDP1, RXRA, ODF4, RIMS4, GOLGA7, PLXND1, CLDN3, GRIN2B, GUCY2F, MAN2C1, ITGB4, MAG, NCAPG2, GAS6, MDM2, TPR, MAPK1, IL2RA, UBQLN4, APLN, CD44, NDUFA1, GTPBP1, COX4I2, AP4M1, IGF1, GPX4, USP25, KIAA0319, FAS, PERP, NMT2, DAPK2, PDXP, DNAJB2, NANOS1, VAMP8, NEDD4, GNPTAB, SYT5, PMP22, ATP6V0E1, MAD1L1, SNTA1, PEX16, GPR15, ITGA3, CTSG, GAB3, CTNNA2, RTTN, ADAM17, SORL1, OVGP1, DHODH, DGCR8, CSHL1, ASAH1, RAB27A, PIN1, SACM1L, HINT2, PSMA1, LPL, NNT, DLX3, NAB2, GRHPR, ARL2BP, RNF157, CPAP, GABRG3, PTBP2, FOLR3, LAYN, ARMC2, GLUD1, CANT1, PRMT2, RAC1, PYGM, BCR, WDR35, ARL13B, FOXE3, TRIO, PAFAH1B3, SEC24C, CD9, AHI1, DKC1, ATP13A2, PCDH19, POLR2C, ITGB5, EXT2, CASQ1, CX3CR1, ROCK1, SFTPB, ELN, SLC8A1, ENPP4, TNIK, NRBP1, ADAM15, DDX3X, PICALM, KCTD17, ABCC9, AMOT, LIN7C, ZFP36, PSD3, POFUT2, RALGDS, GGH, ACTN1, PDE3A, COL12A1, DDHD2, SH3GLB1, IFI16, STK11, EXOSC7, PHGDH, GATA5, DKK1, ARID5B, SLC8A3, HLA-DRA, KRTAP10-6, PHKG2, FXYD5, TOM1L2, GNPTG, CRKL, ATP1B1, STAMBP, SPSB3, DARS2, KIF3A, ATP1B2, ESRRB, CYLD, SVIL, ACTB, HECTD1, SOAT2, TMPRSS4, ITGA1, PAK6, CDC42, POMGNT1, UBB, ESD, PSTPIP1, PPP1R8, UBE2T, PITX2, CDK5RAP1, MTF2, BCAS3, GHRL, RPS7, POLR2K, TAF1, MAP2K2, DMRTA2, HNF4A, CPNE9, AKT1, AAAS, TLN1, PPM1B, FBXO7, CSNK1E, CSNK2B, CAPN3, VCL, SOS2, CIAPIN1, MMRN1, PPCS, VPS37D, MRPS7, PPA2, POLE, TGFB3, ATR, KIF3B, CTTNBP2NL, PDC, SH2D1A, MYL2, OXCT1, MAP3K7, NEFH, POLD2, ACD, ANKRD6, ADORA2A, AMACR, TMCO1, MLH3, EIF4E, SLC29A2, SFRP1, POLR2G, IFI6, CD79B, DNAJC6, ALDH1L2, DLG3, TBC1D12, AP2S1, PSEN1, PARD6A, MITF, TK2, SYF2, ZC3H12A, KCNB1, ABCB7, F7, NR1H2, CDA, EXOC6, SGCA, IDH1, STK4, SFPQ, RAD54B, RAB38, ADIPOQ, KCNMB4, UBE2U, VAMP3, NDN, TTK, CEP135, BRF1, NUP107, PLSCR4, PCSK1N, CCL7, GRB2, ODF2L, SLC18A2, CYP11B2, RAP2C, AP2A2, MYC, PHF6, ZNF148, PREX1, ZC3H8, CENPF, ADRA2B, DHCR7, RORA, ALOX5, PAWR, MFN1, SMARCE1, MYD88, ZMAT2, RFC2, TCF4, NAT10, RBL1, RPL23, HEXB, CDKN1C, PABIR1, ESPL1, TGFBR1, GLYCTK, RSPRY1, TRAF6, GPC3, TMEM38B, PRTN3, FKBP10, UBE2L3, CRX, HS3ST2, RPL32, ATP6V1E1, DICER1, XYLT2, ZNF318, NXN, MSX2, PRKAB2, IL1RN, XBP1, P2RX4, NUP214, B2M, CAPNS1, POU3F2, G6PC1, ERCC5, PRKCA, AHSG, AOAH, KLHL22, TERT, PCSK5, MAOA, DUOX1, MBP, DUSP8, GPS2, HEY2, MBTPS2, WAS, CD38, CXCL16, AGTPBP1, WNT10B, RSPO2, NAGLU, TBP, NAPA, BAZ2A, ELOVL6, F2RL1, SOX10, POFUT3, MYO5A, SOCS3, ZRANB1, PRNP, PAM, GYG1, IDH2, AUTS2, UQCRB, DGKE, FHL3, FBXL8, GFM2, PLOD1, DRD4, GTF2F2, PLXNA2, IL15RA, SPTBN4, KCTD13, EIF2AK2, EPB41L3, LCMT1, DYRK1A, BYSL, FHL1, TGFB1, CTNNB1, OSTM1, LSM2, POM121, SMAD7, WNT11, MIS12, ZBTB7A, LTBP4, MAK, COL6A2, CSRP1, FANCM, ZNF580, CXCL3, NIN, OBSL1, ALDH18A1, PPM1E, LIMS2, LAG3, COL1A1, RNASEH2A, PEX19, LIPC, TNR, HSPA2, TJP2, EDARADD, ISL1, SDC2, LCE5A, TACSTD2, KLRC2, PPP1CB, RFNG, TOLLIP, CYP21A2, DNAJB9, BCHE, COL5A1, SMG5, GBA1, BCCIP, MRPL43, F2RL3, SLC7A5, ARF4, HAVCR2, FFAR3, CNKSR3
